Paper: PMC12131673
Gene lists read by software from the paper's tables and supplementary files (Rummagene). Names were converted to human gene symbols, whatever the organism studied; row order is not kept.

Column: CSSC-18-e202500120-s001.pdf-0-Page_No
Genes (12): FAU RPS19 RPS20 RPS21 RPS23 RPS24 RPS25 RPS26 RPS27 RPS28 RPS29 RPS5
